Paper: PMC13678304
Gene lists read by software from the paper's tables and supplementary files (Rummagene). Names were converted to human gene symbols, whatever the organism studied; row order is not kept.

Column: Datasheet1.xlsx-Sheet1-Unnamed_1
Genes (5): CALR, SERPINC1, FGG, PROS1, PROC
